Source: Rummagene, which extracts columns of genes from supplementary tables. Genes are given as human symbols even where the study used another organism, and not in the table's order.

Genes (23): DRP2, TUT7, LUM, PPIL2, HTR5A, BDH1, FBN1, ZBTB16, ECI2, ACOT8, NUFIP2, TMEM86A, TRAFD1, ST3GAL1, SPRY4, LMBR1L, SERPIND1, DHDH, GRIN3A, FKBP10, RNASEH2A, DARS2, ZBTB11
Column: evx028.nxml--Gene
Caption: phenotypic association for 24% of these genes (n = 13) before multiple test correction (**table 1b;**)  Top Genes with Evidence of a Coevolutionary Relationship with (a) EQ and (b) Brain Mass in the Expanded 13-Species Data Set(a) EQHTR5AZBTB16PPIL2DHDHTMEM86AACOT8DRP2NUFIP2RNASEH2ADARS2ST3GAL1(b) Brain massSPRY4ZBTB11LMBR1LFBN1LUMECI2GRIN3AFKBP10TRAFD1ZCCHC6BDH1SERPIND1

Paper: PMC5381557
